Paper: PMC5870541
Gene lists read by software from the paper's tables and supplementary files (Rummagene). Names were converted to human gene symbols, whatever the organism studied; row order is not kept.

Column: btx232.nxml--Gene_1
Caption: interactions in the learned weight matrix of the mouse pre-implantation data are listed in **Table 2**  Top 10 key interactions identified from the weight matrix ranked by the absolute value of the weight in CHNLCP1GATA4DPPA1ESRRBHAND1FGF4KLF4
Genes (7): AQP3, ATP12A, ESRRB, GATA4, GRHL1, HNF4A, KLF4

Column: btx232.nxml--Gene_2
Genes (6): ESRRB, FGF4, GATA4, HAND1, KLF4, LCP1
